Paper: PMC5762800
Source: Rummagene, which extracts columns of genes from supplementary tables. Genes are given as human symbols even where the study used another organism, and not in the table's order.

Column: 268_2017_4320_MOESM1_ESM.docx-2-Gene
Caption: Supplementary material 1 (DOCX 655 kb)
Genes (8): EGLN2 RET VHL NF1 SDHB MAX SDHD HRAS
